Paper: PMC13520855
Source: Rummagene, which extracts columns of genes from supplementary tables. Genes are given as human symbols even where the study used another organism, and not in the table's order.

Column: IANN_A_2720965_SM1350.docx-0-Unnamed_0
Genes (14): CCL11, CCL17, CCL18, CCL26, IL10, IL13, IL17A, IL18, IL22, IL31, IL4, IL5, IL6, TSLP
